Paper: PMC10766617
Source: Rummagene, which extracts columns of genes from supplementary tables. Genes are given as human symbols even where the study used another organism, and not in the table's order.

Column: 41467_2023_43554_MOESM4_ESM.xlsx-Sup_Data1-Unnamed_0
Caption: sequencing on dermolipectomy tissue samples from women who developed LD after breast cancer (Fig. **1**)  Supplementary Data 1
Genes (150): ABCG1 ABL2 ADAMTS18 ADAMTSL1 ADCY2 ADGRG1 ADGRG3 ADIRF ADM ALPL ANKS1B APOBEC3A ARHGAP26 AVPR1A B3GNT5 B3GNT7 BAALC C11orf91 C5AR2 CA12 CA8 CCBE1 CCL13 CEBPD CEMIP2 CETP CLEC4E COL6A6 CPA3 CPZ CR1 CSF3R CTSG CYP4F3 DKK1 DOC2B EFNB2 ENPEP EREG ERRFI1 EXOC3L1 F2RL3 FADS2 FAM107A FCAR FCGBP FGFBP2 FGFR2 FOLH1 FOSL1 FOSL2 GABRA2 GABRB2 GALNT13 GPR78 GREM1 GRIA1 HELZ2 HPGDS HSPB6 ICAM1 IFI44L IGSF10 IGSF21 IL18R1 IL18RAP IL1R2 IL33R ITPRIP IVNS1ABP KALRN KDM6B LRG1 LRP1B MAT2A MCF2L MMP19 MT1M MYH2 MYLIP NABP1 NEDD9 NEURL1B NGFR NLRP3 NLRP6 NOCT OASL OSBPL10 OSMR P2RY14 P3R3URF-PIK3R3 PADI4 PCLO PDE10A PDE4B PDGFD PELI1 PER1 PIK3R3 PLSCR1 PTPRT PTX3 RAB27B RAB3C RALGAPA2 RAPGEF4 RAPGEF5 RASIP1 REC8 RFLNB RGPD1 RHOU RNASE6 RPGR RRP12 S100A4 SAA4 SAMSN1 SEMA6A SEMA6B SHANK3 SLC10A6 SLC11A1 SLC19A2 SLC26A7 SLC6A15 SLCO4A1 SLFN12L SLITRK4 SOX17 ST6GALNAC3 STC1 SVEP1 SYN2 TAMALIN TF THBD THBS4 TNFAIP3 TNNT3 TPSAB1 TPSB2 TRIB1 TRPC6 TRPM6 U2AF1 UGCG VEGFC ZNF385D

Column: 41467_2023_43554_MOESM4_ESM.xlsx-Sup_Data1-Unnamed_1
Caption: sequencing on dermolipectomy tissue samples from women who developed LD after breast cancer (Fig. **1**)  Supplementary Data 1
Genes (149): ABCG1 ABL2 ADAMTS18 ADAMTSL1 ADCY2 ADGRG1 ADGRG3 ADIRF ADM ALPL ANKS1B APOBEC3A ARHGAP26 AVPR1A B3GNT5 B3GNT7 BAALC C11orf91 C5AR2 CA12 CA8 CCBE1 CCL13 CEBPD CEMIP2 CETP CLEC4E COL6A6 CPA3 CPZ CR1 CSF3R CTSG CYP4F3 DKK1 DOC2B EFNB2 ENPEP EREG ERRFI1 EXOC3L1 F2RL3 FADS2 FAM107A FCAR FCGBP FGFBP2 FGFR2 FOLH1 FOSL1 FOSL2 GABRA2 GABRB2 GALNT13 GPR78 GREM1 GRIA1 HELZ2 HPGDS HSPB6 ICAM1 IFI44L IGSF10 IGSF21 IL18R1 IL18RAP IL1R2 IL33R ITPRIP IVNS1ABP KALRN KDM6B LRG1 LRP1B MAT2A MCF2L MMP19 MT1M MYH2 MYLIP NABP1 NEDD9 NEURL1B NGFR NLRP3 NLRP6 NOCT OASL OSBPL10 OSMR P2RY14 PADI4 PCLO PDE10A PDE4B PDGFD PELI1 PER1 PIK3R3 PLSCR1 PTPRT PTX3 RAB27B RAB3C RALGAPA2 RAPGEF4 RAPGEF5 RASIP1 REC8 RFLNB RGPD1 RHOU RNASE6 RPGR RRP12 S100A4 SAA4 SAMSN1 SEMA6A SEMA6B SHANK3 SLC10A6 SLC11A1 SLC19A2 SLC26A7 SLC6A15 SLCO4A1 SLFN12L SLITRK4 SOX17 ST6GALNAC3 STC1 SVEP1 SYN2 TAMALIN TF THBD THBS4 TNFAIP3 TNNT3 TPSAB1 TPSB2 TRIB1 TRPC6 TRPM6 U2AF1 UGCG VEGFC ZNF385D
